Paper: PMC9018830 (part 1 of 5)
Gene lists read by software from the paper's tables and supplementary files (Rummagene). Names were converted to human gene symbols, whatever the organism studied; row order is not kept.

Column: 41467_2022_29675_MOESM6_ESM.xlsx-DE_SP2vsSP1_SP2vsSP3_0_8-ens
Caption: We also performed bulk RNA-seq in the four populations (CD90+CD49f+ (P1), CD90−CD49+ (P2), CD90+CD49f− (P**3**)  Supplementary Data 3
Genes (866): LDLRAD3 GASK1B SUSD3 ZBTB5 NOP56 HSBP1 CDH26 MPG ZFYVE1 CCDC112 RBM41 AHSA1 BOLA2B MBIP PDCD6IP IL6R WDR18 NOL8 CHIC2 ANXA1 DLD VASH1 UBR4 BACH2 MACIR MTRF1 ADAM19 TMEM43 GRAMD2B DNAJB11 MRPS11 SNIP1 UCK2 FIP1L1 SRR NCK1 COX6C SLC40A1 GFOD1 ATPAF2 CCS FRMD8 ZNF350 GRB10 ERLIN1 THAP1 EPHB6 H2AC7 MGAT1 PRKACB ERCC8 RAB8B APEX1 ARPIN IFI16 EMP2 TNFAIP8 TMIGD2 PCMT1 ITCH MAPK7 YOD1 SERPINH1 H2AC17 CHML SCAP CASP1 SNX9 CACUL1 BCAS3 ZC3H4 ERP44 FAM89A HMGN5 NAA50 ZER1 CNOT3 CDC7 ARHGEF3 AURKAIP1 ZNF208 NBPF14 HSPA8 CDH1 UBAC1 STRADB CTNND1 ITGA9 GSPT1 GALNT6 SMOX IL1B COA3 ZNF267 USP10 NOPCHAP1 HSPG2 CTSC BMP2K MED6 SLC35A4 SSH3 PHF1 VWA5A ARF3 ANXA3 MBTPS2 EXOSC5 PDE4B ATXN7L1 ARHGAP9 NLK MYORG SH3YL1 LRP6 PHTF1 CDYL2 SERINC3 LIMCH1 ZMIZ2 SERINC5 SLC2A3 UGT8 CERT1 TIAM1 RANBP10 AGPAT4 SDHAF3 PPP4R3B BRD7 ALG3 DAAM1 DEPTOR NSUN4 GORASP2 GSTO2 PROCR TCF3 RASA4 TMEM33 LDHA SEMA4D FBRS CRYM STON2 IGFBP7 AK4 NET1 ZNF496 HPGDS H4C5 TBCB PRELID1 INTS6L CHORDC1 ERAL1 ZNF302 MAN2A2 ATP1B1 TECR HCST ZNF638 MCM4 PCTP ASPHD2 ZNF273 PRKDC DDX18 BTK IL1RAP TNFSF10 MIS18BP1 CENPC HES4 TAFAZZIN PEX1 FTCDNL1 IQGAP2 PFN2 GCHFR SLC38A1 ANAPC11 S1PR4 RGPD5 DPY30 SPNS3 MGME1 DROSHA G3BP1 IGLL1 COQ9 PLGRKT CRIP2 PLBD2 BOP1 TUFM LTB HIKESHI EGLN3 CC2D2A NKIRAS1 LOX SCAF1 HOXB6 ZNRD2 GTF2B RIN3 DDX52 FYN TFDP2 TRIP4 CPED1 PRPF8 GLIPR1 HLA-DMA GLE1 MRPL24 GARS1 SNN PPCDC MED12L VDAC3 NTMT1 PAF1 APOLD1 LPAR6 CHRM3 OXT LOXL1 MPZL1 HNRNPAB MCM5 CD69 HTD2 ECHS1 STAG2 CNTRL WIPF3 MTFR1L MED12 LSM2 TMEM140 DHX33 ATF7IP2 KCNQ1 SPOCK2 PLAC8 THSD7A ADA POGLUT2 SMARCC2 RNF19B RNF214 SOS1 TMEM126B TIFA ZNF512 PTER ZNF331 ARL4A ASPH GMPR2 CLSPN CERKL TMA16 RRAGB MOB4 TMF1 CHRDL1 MYDGF WDR41 PAM PSMA5 HDAC2 PLEKHA3 C5orf15 RFX3 CKAP5 CSTF2 WNK1 GLRX5 SPTLC2 TFCP2 PPM1H ZNF276 UFL1 ADAM10 ZNF451 GNB4 MN1 CRYGD HSPE1 APP RGS19 FNDC3A VPS8 PXDC1 ZNF445 KLF5 DNAJB9 MIMS1 CMTM6 BECN1 PABIR2 ST8SIA6 PSME2 RRM2 TMEM8B ZBTB44 CKLF SPMIP7 SRD5A3 PHC2 SELENOF GSTO1 ZNF516 TMEM164 C4orf46 KCNV1 DECR1 TOMM20 SLU7 SMIM8 NT5DC2 BASP1 PEF1 MROH7 RNF13 YPEL3 NDUFAF6 PSD ARHGEF6 MPLKIP DSE KYAT3 YIPF3 AP1G1 PDCD11 ICAM4 CCDC167 ATG10 PLXNB2 HK2 PLTP CYTIP PYCARD BCAP31 ACSM3 KIAA1958 HMGXB4 SMAD3 ADGRG6 CTDSPL2 FAM234B CSNK1D NFE2 AP2S1 CCDC6 HAUS6 CGRRF1 ABCC4 ZNF614 SMARCA5 TRIM23 ERLEC1 LRRC8B PHF19 RSRC1 ASH2L ST6GAL1 PTPN23 CCL3L3 SYNJ2 ZFAND2A PGLS CENPW RTN3 COX14 SAP25 S100Z DIPK2A TENT4A PDLIM2 JMY ANAPC7 TMEM260 GALNT1 STX3 GPATCH4 GUCY1B1 TNFRSF10A PDCL3 ESD ADD3 LDOC1 CEP89 EREG SLC39A10 SP110 LPCAT1 DNAJB5 CTNNBL1 PTPA PARP11 TMEM131 ARSK RAB24 DIPK1B ABHD17B DNAJC10 DHFR LAMTOR2 TRIAP1 HAUS5 VIPAS39 LSM10 POGLUT1 PUF60 ESYT1 TSC22D1 PPP2R5C NR4A1 CHD3 TYMS GFM2 NAE1 BIRC2 EIF4G3 MARK4 MEGF6 PAFAH1B3 CPSF1 ABTB1 HTR1F STRBP UQCC4 MAP2K5 CKS2 ABCA1 PCNA ST7 PLEKHA2 SYT5 PCCB H2AC25 SEL1L3 TMT1A FAR2 MRPL20 NAPA DCAF16 PROSER1 CCDC14 ELOF1 PRKCE WIPF1 STRN DAP LGALS1 PDE7A CSF2RB CPXM1 RRAS TRIO USP48 DUSP28 PRAF2 NUDT16 HADH FAM111A IL17RC LATS2 TIMM9 TMEM254 CIAO2B FLII NCSTN WDTC1 CD244 CYB5B PPP1R7 NFIB KRI1 HNRNPF BZW2 CBFB CDK4 ATP2B4 TCEAL7 EPS15L1 ACTR1A INPP5F RBKS WASF1 HIVEP3 BANP PHF21A TTC1 FIS1 SIGMAR1 EOGT SELENOM GALE EIF2S2 DUSP10 PGAM1 ALDH3A2 PDCL CPEB4 CFD PFKL ING4 DONSON GATA2 KHNYN HACD1 LHFPL2 MAP4 FKBP4 SDHB CTDNEP1 MKKS LXN PELI2 MRPL12 RIC3 PTPN11 OTULIN RNF166 TSPYL5 PHKB EFNA1 MYO1F MAPKAPK2 DEDD2 MPZL2 NBPF20 ANGPT1 DNMT3A GLRX3 WASHC3 TADA2A VKORC1 VAT1 HYAL3 MRPL19 NOB1 FOSL1 DRG1 UQCC2 PRKCQ GPX7 UBQLN1 RGP1 ACAA1 ELL RASSF6 PCGF5 COPS6 FARSA DOK2 MED4 MZT1 ATF7 ISYNA1 SMIM30 NOG GAB1 C2orf76 MORC2 BRK1 VPS45 NCBP2 MRPL1 CSRP1 SLC35F2 CCDC88A HBEGF EXOSC4 RAP2A DNASE2 CWC27 AIFM1 ANKRD27 LAG3 VPS13B NAMPT ALS2 NREP MIDN RASAL3 SMC1A RGS1 TKTL1 TP53BP1 LY96 RAB5IF ACADM HSF2 CRY2 GATD3 SRM CEP170 ISG15 DCXR TSEN54 SLC15A4 SAMM50 SRPK1 APOL2 CAMK1D RGS3 PPP2R5D SNRPE HOXB4 CBX1 TENT5A MRPS6 FGFR1 GLRX CRLS1 IL33R MRPL37 RASSF2 ENPP2 RAB1A VPS72 MAP9 INPP5K FARS2 TSC1 MRPS34 KATNBL1 SFMBT2 TPR CUEDC2 TCEA2 TEX261 MPV17 PGM2 TBC1D10A BMAL1 CACYBP DDX23 CCT5 DCAF13 FAM107B LRRC8A SNX6 TAF15 DPAGT1 ORMDL1 BEND5 UBE2L6 FAM174B OSBPL9 RINL HABP4 DPY19L2 USP34 ZNF429 GRK2 SHISA5 FKBP3 YLPM1 FXYD7 CSNK2A2 DENND5A DARS1 CMTM8 SUCLG2 CASP6 AGAP3 PDLIM3 ITPRIP NSMCE1 RABGGTB EIF3A NFYA ITPR1 CHPF2 PRMT5 PRKAB1 TRAPPC6B ARID3A CCAR1 TSPAN32 COL24A1 SFXN2 GET4 DENND2D KLHDC3 BEX5 MCM3 SNRPD1 C12orf57 RNF44 PYCR1 NT5C HMBS PLA2G4A APEH CCT7 NAXE FXYD6 TUBA1C LSP1 DPH2 CLDND1 PER3 TMEM147 POLD2 RNPC3 TRMT13 CYSTM1 TMPO CALU USB1 PSMD6 CHMP1B CLIP4 ZNF667 ARHGEF9 UBA3 LSM4 RBFOX2 KSR1 JAML TMEM126A C8orf76 ETS1 FBXO33 ITPRID2 DOK4 CFAP68 LRP10 WDR48 COLQ ATL2 MMP2 TM9SF2 LRIG1 EGR1 ERG DYNLRB1 SMIM10 PRKG2 RBM14 LNX2 SETBP1 MOSPD3 NUP58 ZNF22 NDUFAB1 IPPK NOLC1 USP39 CNIH1 DAXX HPGD PXDN CKS1B TESPA1 DOK3 SP140L HSD17B14 REXO4 GINM1 MEF2C ETV3 TRIM33 PPDPF SUPT20H TRNAU1AP RBPJ LAGE3 TIE1 SLC19A1 ARID5B SNAPC1 AK6 LPCAT3 TNFAIP2 PANX2 POU2F2 LARP4 TBCC RBM38 KDM6B FAM13B ZNF557 CLPP TUSC1 SPOUT1 ACP5 SAE1 HOOK2 CHMP2A LSM14B ZEB2 P2RX7 SARS2 SLC25A20 MSL2 THUMPD3 ITFG2 MLLT11 BTN2A2 ZNF10 PTOV1 DLG1 NELFCD NSA2 CBFA2T3 CRY1 IMP4 ARHGAP8 GSE1 NUDT1 SAMD1 TEAD3 HIPK3 ICAM1 TMEM201 MED21 NR1H2 ROCK2 POLH OLA1 TRMT61B MAGOH OS9 ADAM9 CIZ1 AREG MOB1B TMEM218 COPS9 MRPL48 TMEM14C H2BC8 ZCCHC14 CLEC14A INTS4 IMP3 NRM KLF9 TLCD3A TMEM120A TPGS2 RAD18 ZC3H13 EBAG9 OSM UXS1 MAL NHSL3 UBL7 HCCS GNAI3 POP5 TCF7 ERGIC1 TNFRSF10C ACLY TMEM163

Column: 41467_2022_29675_MOESM6_ESM.xlsx-DE_SP2vsSP1_SP2vsSP3_0_8-symbols
Caption: We also performed bulk RNA-seq in the four populations (CD90+CD49f+ (P1), CD90−CD49+ (P2), CD90+CD49f− (P**3**)  Supplementary Data 3
Genes (869): FKBP4 CCT7 DDX18 PCGF5 RASSF2 PELI2 HIVEP3 ERP44 NUP58 ANXA1 ABTB1 CEP89 CSNK1D TUBA1C ROCK2 POLD2 ATF7IP2 MRPL12 MACIR PLAC8 MAPK7 MPZL1 OSBPL9 HOOK2 CBFB SERINC3 DLG1 PYCR1 DDX23 CRYGD ANXA3 VPS8 DPY30 ZNF302 GAB1 MED4 PLEKHA3 FTCDNL1 TSC22D1 LSM10 TIMM9 GALNT6 KCNQ1 HAUS6 LSM4 RNF19B TFDP2 MARK4 TMEM126B DAAM1 MBIP UBAC1 SPMIP7 SMC1A EPHB6 SHISA5 ITCH MBOAT7 DNAJB5 SPNS3 RIN3 GUCY1B1 ASH2L ST8SIA6 DROSHA MIMS1 IGFBP7 SDHB VPS45 MORC2 BIRC2 SCAF1 EGLN3 MCM5 SARS2 TMEM201 HLA-A LAGE3 BRK1 TMEM140 ALDH3A2 GALNT1 ARHGEF9 SRPK1 HYAL3 CLDND1 ARSK ORMDL1 IL1B DECR1 DHFR RNPC3 INTS6L PCMT1 CNTRL MED12 CHPF2 ANGPT1 TENT5A IMP4 VIPAS39 ITPR1 ABCA1 TBC1D10A ADAM19 AK4 ENPP2 LTB DOK2 CBX1 DOK4 LOX ITPRIP PLA2G4A RIC3 GLIPR1 DPH2 EXOSC4 TMEM14C SLC25A20 KLF5 ESD FKBP3 MPZL2 HBEGF SLC38A1 VAT1 USP48 MOB4 CBFA2T3 RBM14 DENND2D STRN WDTC1 USP10 ADA TNFRSF10C CRY2 ZNF451 LHFPL2 TFCP2 EPS15L1 MIS18BP1 ARHGEF6 ERG NFE2 GINM1 PTOV1 ZNF22 DDX52 PLEKHA2 SMARCA5 CUEDC2 FAM13B ST7 FARS2 SEMA4D CHRDL1 BASP1 S1PR4 C8orf76 TIE1 NOP56 HAUS5 JMY BMP2K ATP1B1 PTPN11 ALS2 HOXB6 PRKCQ EOGT NSA2 GTF2B ELOF1 POGLUT2 TRIM23 EREG VWA5A PPDPF DCXR VPS13B BACH2 HMBS RNF44 DRG1 TMEM126A OLA1 UXS1 NUDT1 ERGIC1 KIAA1958 FAM89A ALG3 ELL PHKB ZFYVE1 NBPF20 UQCC2 ATF7 MEGF6 POGLUT1 TAF15 CNOT3 CPEB4 HES4 GRB10 IL17RC VKORC1 RBM38 AURKAIP1 FBXO33 LDHA DARS1 SNAPC1 DYNLRB1 SLC39A10 INTS4 EMP2 BZW2 ZNF208 TMEM218 COPS9 PYCARD PRELID1 YPEL3 SLC19A1 IQGAP2 MOB1B SOS1 SYNJ2 AK6 PRPF8 TNFAIP2 GFOD1 RRAS LSM14B TRMT13 TNFRSF10A COA3 TMEM131 ZNF10 APEH SP140L TESPA1 STX3 GSTO2 ZNF331 RAD18 TSEN54 ZNF276 NTMT1 MAL MAGOH ASPH SERINC5 HSF2 PDCL DNAJB9 RBKS CHMP1B NRM MYORG VASH1 LPAR6 C4orf46 CENPC NOL8 TADA2A MPV17 MRPS11 C2orf76 ZBTB5 EIF4G3 TRIAP1 LGALS1 BANP ZBTB44 PSME2 MED21 ARL4A MRPL20 ACADM ARF3 CMTM6 MYDGF KATNBL1 BMAL1 BEX5 ARID5B BRD7 HSPA8 IFI16 TECR MOSPD3 FXYD7 RNF13 GLRX CTNNBL1 ABHD17B SNX9 CNIH1 TMEM164 LMF1 HSPE1 WIPF1 GMPR2 RRM2 NUDT16 RAB1A MROH7 GASK1B DSE THUMPD3 MTFR1L MSL2 MRPL19 CRLS1 SERPINH1 AP1G1 PGAM1 NAE1 MED12L APOL2 SMIM10 SLC15A4 CTNND1 PCNA DIPK2A COX6C VPS72 SPTLC2 RASAL3 GLRX3 PDE4B CHMP2A LRP6 CHORDC1 TMT1A BOLA2-SMG1P6 POP5 RAB5IF NELFCD ZEB2 SPOUT1 RAP2A ICAM1 ERAL1 NR1H2 PROCR HSBP1 TM9SF2 SLC2A3 TMEM260 PROSER1 FGFR1 PDCD11 NBPF14 TMF1 OTULIN BECN1 FLII GSTO1 SELENOF EGR1 CLEC14A PUF60 ACSM3 CMTM8 PRKAB1 CCS TUSC1 TMIGD2 RGP1 MIDN USP39 SUCLG2 NDUFAB1 AP2S1 CDC7 CC2D2A SAP25 ARHGEF3 CCDC14 INPP5F NOLC1 OSM MZT1 MAP4 DCAF16 MRPL1 UBR4 SCAP ERLIN1 TRIO RGS19 HPGDS PLGRKT IPPK RAB8B CALU MPG POLH GATA2 LRP10 MN1 TCEA2 RNF166 YIPF3 LATS2 EIF2S2 NCSTN SNRPE MAP9 SMARCC2 DNAJB11 CFD ZNF638 SIGMAR1 AGAP3 HTD2 CACYBP IMP3 TRMT61B TPR RGS1 ANKRD27 CYSTM1 CIZ1 CRY1 SMOX BOP1 CSF2RB ASPHD2 ARPIN UBQLN1 GLRX5 COQ9 MBTPS2 ZNF557 PPP1R7 SH3YL1 EBAG9 ARID3A NDUFAF6 FBRS DPAGT1 HSD17B14 TUFM ZER1 LPCAT1 HNRNPF CCDC88A MPLKIP CGRRF1 AIFM1 CKLF JAML LRRC8B ZNF614 NCK1 GET4 PPP2R5D CSTF2 CPED1 FAM107B EFNA1 SRM PHF19 PAFAH1B3 WDR18 SMIM30 HACD1 UBE2L6 SUSD3 NAA50 TSC1 MED6 CERKL ATXN7L1 CSRP1 PPP2R5C WDR41 NKIRAS1 PARP11 CPXM1 LSM2 OS9 ANAPC11 WDR48 ZNF273 TRIP4 SPOCK2 CENPW TYMS APOLD1 HLA-DMA PRKACB STAG2 PDLIM2 MRPL24 GRK2 ETV3 TMEM147 BTK PABIR2 LY96 KCNV1 LIMCH1 STON2 ING4 THSD7A TOMM20 GATD3 PHTF1 APEX1 COX14 BCAP31 FAM234B GRAMD2B HIKESHI HIPK3 TSPAN32 HSPG2 TMEM8B TRAPPC6B PDCD6IP SNRPD1 KDM6B PSD TP53BP1 CKS2 OXT UBA3 ERLEC1 LRRC8A WNK1 ZNF496 CDH1 LDOC1 VDAC3 BOLA2 MGME1 SLC35A4 IL33R MAP2K5 ZNRD2 APP SELENOM LSP1 KYAT3 HMGXB4 KLHDC3 TPGS2 S100Z NHSL3 EXOSC5 NFIB CCDC6 GALE SDHAF3 UBL7 MRPS6 PDE7A TEX261 TCF3 MRPL48 PPM1H SUPT20H ARHGAP8 ISG15 GORASP2 ITGA9 ADAM10 TBCC ACTR1A ZFAND2A TMEM163 SNX6 SRD5A3 YLPM1 HDAC2 DUSP10 CTSC GPX7 HK2 ZNF516 PRKCE NFYA WASHC3 CHML FARSA KRI1 PANX2 ACLY STRBP ZNF445 MAPKAPK2 TSPYL5 FXYD6 PSMD6 CLIP4 ERCC8 CWC27 ESYT1 BCAS3 RBM41 TMEM120A CDH26 SLC35F2 G3BP1 LPCAT3 CACUL1 DONSON RGS3 TMA16 PFKL CPSF1 FNDC3A GNB4 DIPK1B NREP DCAF13 HMGN5 PTER RTN3 FAR2 ADAM9 SAE1 HPGD PGM2 SMIM8 CRYM PLBD2 UGT8 USP34 PDCL3 PSMA5 FAM174B FYN TCEAL7 UQCC4 ITFG2 AHSA1 PCTP TBCB ISYNA1 THAP1 ZNF667 PHC2 RSRC1 RAB24 ADGRG6 CKS1B PHF1 SFMBT2 TCF7 CYB5B PFN2 PEX1 ABCC4 IL6R ST6GAL1 AGPAT4 ATL2 MRPL37 CRIP2 NSMCE1 ZC3H13 CCDC167 DLD CHRM3 PRMT5 FIS1 MLLT11 TRIM33 DEPTOR NT5C RASSF6 CASP6 CKAP5 CD244 TEAD3 RINL ICAM4 USB1 HCCS PRAF2 DNAJC10 GSE1 H2AC7 CTDSPL2 PHF21A SETBP1 BEND5 COLQ CCT5 CFAP68 HNRNPAB UFL1 NET1 DOK3 ZNF512 MAN2A2 DNASE2 TNFAIP8 RABGGTB GLE1 CCL3L1 ANAPC7 ATPAF2 CD69 SLC40A1 TIFA SLU7 CHD3 DPY19L2 MYO1F REXO4 RFX3 CHIC2 PRKG2 LDLRAD3 RRAGB YOD1 IGLL1 SP110 NOPCHAP1 CDK4 GCHFR WASF1 DEDD2 DENND5A ACAA1 ACP5 PXDN HABP4 RGPD5 NAPA FRMD8 SEL1L3 SAMD1 PXDC1 TNFSF10 PPP4R3B H2AC17 NOB1 LAMTOR2 ARHGAP9 PGLS CCAR1 COL24A1 PRKDC FIP1L1 ITPRID2 KLF9 GSPT1 RNF214 CLSPN NSUN4 MGAT1 DAP DAXX CEP170 PAM LARP4 GNAI3 ZNF267 IL1RAP LAG3 RASA4 GFM2 MCM4 TENT4A MTRF1 DHX33 PER3 CASP1 PTPN23 TLCD3A NLK TMPO AREG SRR LOXL1 CTDNEP1 WIPF3 FOSL1 ZNF429 SNN SYT5 SNIP1 SSH3 INPP5K PAF1 TMEM254 C5orf15 HADH P2RX7 ATG10 PPCDC NAMPT CAMK1D CYTIP ZMIZ2 ZNF350 LNX2 GPATCH4 KHNYN NR4A1 PDLIM3 SFXN2 PSMB3 TMEM33 TIAM1 UCK2 TTC1 MRPS34 NOG SMAD3 CLPP RBFOX2 NT5DC2 PEF1 CIAO2B HTR1F ATP2B4 CSNK2A2 LXN HLA-DPB1 NCBP2 DUSP28 MKKS ECHS1 ZC3H4 PTPA TKTL1 H4C5 LRIG1 HCST ADD3 SAMM50 TRNAU1AP FAM111A ZCCHC14 PLXNB2 PCCB KSR1 PLTP CDYL2 MCM3 HOXB4 STRADB RANBP10 BTN2A2 MMP2 COPS6 EIF3A ETS1 CCDC112 MEF2C POU2F2 NAXE CERT1 RBPJ TMEM43 H2AC25 C12orf57 DNMT3A

Column: 41467_2022_29675_MOESM5_ESM.xlsx-ListB_P2vsP3_P2vsP4-ens
Caption: cell RNA-sequencing (scRNA-seq) in the two CD49f+ populations (469 cells; denoted as P1 and P**2**)  Supplementary Data 2
Genes (803): HLA-DRB5 DIPK1B MEI1 ZBTB7A RNF126 FN1 MYADM AFF2 ARSI LIF SH2B3 H4C16 POLR1A TNRC18 ANP32B EHBP1L1 EMP3 RPL13 CDKN2D SMIM10 IQGAP1 AHDC1 LRRC32 TRH TFDP1 FOXC2 PODXL EGLN3 UBR7 FGFR1 NUDT16 SOX12 NCAPH ACE EPAS1 LTBP1 CCDC88B RFC5 ARHGEF1 ADA2 C2orf66 ZFPM1 ENTREP3 CDC7 MAGED4B TP53INP1 CARNS1 SCN1B NACAD LRRFIP1 IDI1 ATAD5 ZFP36L2 ID1 ARHGAP45 SNED1 CYP26B1 GNL3 CD74 RFTN1 PIP4K2A RABAC1 IRS2 SHROOM2 GAR1 SOCS1 SLC8B1 SEPTIN5 ADRA2A CEP78 RASA3 PDGFA MYO1C CDH7 MN1 LOC127814297 AMOTL2 IL21R WNT8A E2F1 MPP1 KPNA2 IGF2 PIM3 FLT4 SAMSN1 SLC39A14 FLI1 GMEB2 RDH10 SPN CNRIP1 UHRF1 OGG1 STK38 FXYD6 SH3BP5 CALN1 CLU WDHD1 EPHB6 HOPX RTL8B COG2 TGM2 KAZALD1 ZNF331 CKS1B ITGA2B ITM2C NPDC1 FCGR2B ANKRD36B ATF7 ARL10 CDC42SE1 AMZ2 MSRB3 HLA-DQA2 CTPS1 CAMSAP2 RELL1 TMEM109 RRBP1 SEMA6A MEGF6 MYCBP HBD TCP11L2 COL14A1 OAS3 DSE CRYM GYPC FBXL16 ZNF165 SMC2 ARRDC2 TCAF2 MMP17 R3HDM4 THY1 S100A4 KLF16 SLC11A1 ITGB3 TSPAN33 CAVIN1 FBRSL1 MYCN SPP1 CD36 NR2C2AP DOCK9 RYR3 SEL1L3 COL15A1 ZNF850 GASK1B DUSP10 ZC3H12A CAST HLA-DQA1 CDT1 SPTA1 NOLC1 PKMYT1 FADS2 SEMA4D TGFB1I1 SELENOP FAT4 CYP2S1 CDH5 MECOM PCNA H3C14 INAFM2 GALNT6 CFI PTPRCAP TOR4A PLSCR1 EXO1 VWF C1orf115 LIN28B SHANK3 JCHAIN BGN MICAL2 WIPF3 S100A11 PAQR4 DNAJC6 RAB31 BIRC5 PTPN6 S100A6 MAP9 FBLN5 PLB1 PYCR1 CP CCN3 TPX2 RIMBP3 CNMD LEF1 H2AC20 CTDNEP1 KBTBD8 CDC42BPB DDIAS AGO1 AVP ZNF483 CXCL2 GIMAP6 SH3BP2 CXADR MTHFD1 FAM171A1 SCHIP1 LDLRAD3 AGPAT4 GRPEL1 PLXDC2 RAMP1 MVP HLA-DPB1 CRHBP DOCK3 ASF1B SPAG17 OGFR EMCN BAIAP3 SGSH ATG2A MAP3K10 TIGD5 DNMT1 NCAPG2 EXOSC10 ZEB2 NACC2 MGAT1 CCNJL CSF2RB KNTC1 RASGRP2 PPP1R16B PSME2 UNC5B TSEN54 HLA-DPA1 POLA1 PIK3IP1 DEDD2 LTBP3 MUC6 COL6A2 ANXA3 GATA2 PNP IGF2R RGL4 BACH2 TEAD3 DOK6 MAZ CNIH2 YPEL3 GPR132 NAA38 CD4 TOGARAM2 CPED1 ARID3A ITGAM PRKG2 PTPRM DTL UBE2C NBEAL2 IER3 GPRASP2 CCDC112 PROCR ANK1 TRABD MFAP4 S1PR4 VWA2 OXT SHE APLNR DUSP4 POLD1 SH3TC1 HAUS7 NPIPB5 PITPNM1 THSD1 HLF PBXIP1 UBE2QL1 HLTF LIG1 NFKB1 BCORL1 NCK2 UPK3BL1 NMT2 MUC1 TFPI2 GP1BB IFITM3 SERPINB1 CDH2 SLC16A5 SHF PKIG PRX IFI30 DKC1 OLFML2A ZNF608 LMNA PIEZO2 RBPMS LMTK2 CD84 LDB2 CEP112 STAB1 SLC12A6 RUNX3 SLC5A10 CA11 H3C8 CRAT ST6GAL2 HOXA3 TAFAZZIN GINS2 CLCF1 PDLIM3 VMP1 TP53 F11R TAMALIN FAM43A PWWP2B DLC1 SEZ6L2 BEX5 CDC6 HLA-DRA WDR37 DUSP3 HYAL3 NR1H2 MARK4 IQSEC1 TPPP3 TUBB2A MCC LTBP2 PHLDB1 H2AC25 PFKFB3 STING1 NGFR IQSEC3 EFNB1 NLRP1 THBS3 DRC11 GSE1 TREX2 GRAMD1A DPYSL3 CTDP1 CHRDL1 RCAN1 EPPK1 FGL2 LGALS3BP SLC30A3 EREG PLPPR2 VIM CYB561 STX3 MIDN DEPTOR KCNJ2 PDE1C SPARCL1 SEMA7A HLA-DMA CD48 NLK MAFK NAALAD2 PCDH8 PDE3A COL4A2 CDC45 ZBTB46 ECE1 NCMAP HR CD38 TIE1 GPRC5C KIAA0040 PKM RFX2 SELP CCT5 MACC1 HELLS S100A10 TIMELESS CAMK1 STX11 NHERF2 CISH ELMO2 MCM4 TOPBP1 HK2 EBF4 LSR BEX1 BOP1 SLC2A3 GBP2 KLF13 TSPAN2 HLA-DRB1 TUBA1B PDXP ABAT CENPH LHFPL2 H3C7 SIPA1L2 LMTK3 LAG3 TPM1 CILP AGPS CC2D2A GAS7 DVL3 STT3A SNX5 SACK1G REXO1 SLA CYTH1 ICMT XPOT PLVAP PCCB SH3GL3 TCN2 CEP170B GLUL PXDC1 RASSF6 SAE1 CSTB ZWINT CDYL2 PBX1 MBOAT7 RNASEH2A RGP1 NPIPB13 MAPK7 SOX17 TLE5 APP FLT1 ARL15 INPP5K ITGA9 IL3RA RBIS ANXA2R CLSPN TTC5 ARHGEF17 RHBDD2 BTK NFIB LIN7A RRM2 CLIC2 CD83 KLF7 FCGR2A EVA1B ANKRD42 LRCH4 ZNF555 THEMIS2 MINPP1 HLX ZFPM2 TRAP1 CAV1 CENPV BAZ2A MEX3B NCAPD3 TSPAN14 UXS1 GNA12 CTNNBL1 RASSF2 CDH4 MMP28 UBAC1 MCF2L SWAP70 MAP1A SOX8 TUBB6 REC8 TESPA1 ENPP2 POLA2 SMN2 MXRA7 GINS1 RTL8C TNIK UCP2 FGFRL1 PACC1 NRTN BICRA CENPM UGGT1 CYRIA CDCA5 SPRY1 TRIM8 MCM7 GAB2 NDRG4 PCTP PIK3AP1 SLC35E1 CLIP3 SPTBN2 TMOD1 H1-10 H2BC26 PER2 ACTR2 MMRN2 GINS4 COL4A1 SLC40A1 THBS1 PIK3CG NME1 NDUFS5 SMC1A GPR141 TOX PSD3 SMAD6 H4C9 NAMPT SFXN3 RANBP1 ZNF385D EPDR1 ZSCAN18 PLEC SLC2A1 IGLL1 SLC29A1 MEN1 RNF130 KCNMB4 GABARAPL1 RETREG1 SPON1 DOC2B STRADB TMBIM1 BMP6 TFR2 RTN3 EFNA1 AHNAK IL33R ID2 AP1S3 ANXA2 PCDH9 CLEC14A ZNF428 CHAF1A SCAF1 HLA-DMB PLAUR TBC1D2 NHSL3 ISG20 SPNS3 ADGRE5 HDAC10 CRIP2 TCF19 IFI27 ABCC5 CPE HLA-DOA ANKRD11 GRAMD2B GATA1 TRPM4 TK1 ICAM1 CTIF IDS PRKCB IL11 MAPKBP1 SYNE3 STARD4 TNFAIP3 CAPN11 FKBP9 CASP6 NCKAP1 ESYT1 SUGT1 LARS1 FBLN2 MTSS2 ISY1-RAB43 TAGLN2 SLC9B2 SFRP5 ZNF627 MTURN SEC61G TBC1D30 LRP1 CR1 RIMS1 TMEM120A NRBP2 ZNF469 VAT1 DIO3 AQP1 RASA4 ARHGEF35 SMARCD3 EZR FBN2 NDRG1 ZSWIM9 PNMT P2RY12 EMP2 NTRK1 ITGA3 OBSCN NUMA1 ENDOG ZER1 SETBP1 BCL6B CALCOCO1 MCM3 MCM5 PIP5K1C LUC7L3 ZFHX3 TTLL12 PTMS GPRIN3 PTGS1 PUS7 ATP6V0A2 SLC43A2 RAI1 PHF1 IFT70A STON2 MYBL2 SLFN5 PRKDC CCDC93 TSC22D3 MCM2 MED12L EVI2B ICOSLG HPGDS MALT1 TNFRSF10D FOXM1 SPATA2L PRSS2 EBNA1BP2 PSTPIP2 SNRK SEMA6C CRIP1 EPHX2 CATIP ERICH1 PRR7 NUP155 DMD CHST12 MRPS18C GSTP1 PNPLA2 GIMAP1 MGP TPPP TM4SF1 FZD8 SDK1 H3C15 PALMD APOL3 IFFO2 TMT1A EPCAM NOG INF2 RGS18 PALM PARP8 DHFR HABP4 RGS16 CCDC69 SAT1 MYC CGNL1 RHOC DNAJC9 NASP RPS26 SPOCK2 JAML CD9 LRP10 PLEK C8orf82 STARD9 CENPU CORO6 RRAGC RNASET2 CAMK2D SPC24 CYP26C1 DHRS9 PGAP4 LGMN NFE2 EGR2 IPPK RAI14 WDR76 TRIM58 HDAC11 MCM10 CPEB4 GPC5 IRF1 SHISAL1 PREX2 HPGD PLK2 DNAJB5 PCLAF RPA1 PDE10A PGK1 IL32 ANXA1 C1orf54 ALDH1A1 TYMS

Column: 41467_2022_29675_MOESM5_ESM.xlsx-ListB_P2vsP3_P2vsP4-symbols
Caption: cell RNA-sequencing (scRNA-seq) in the two CD49f+ populations (469 cells; denoted as P1 and P**2**)  Supplementary Data 2
Genes (803): DNAJC6 KCNA3 MTHFD1 NUDT16 DRC11 SLC9B2 ZNF165 TRPM4 ACTR2 GATA2 TOPBP1 NFE2 SPON1 ZNF385D CLIC2 SH3GL3 RCAN1 DVL3 EFNA1 GINS2 SPOCK2 EGR2 MEX3B AGO1 PRKG2 GABARAPL1 BAIAP3 PHF1 GRPEL1 INPP5K NCAPG2 CD4 NFIB CDC6 TYMS SHISAL1 MINPP1 GPR141 TMEM109 PLSCR1 LIN28B NDRG4 FBRSL1 CHRDL1 EPHX2 ZSWIM9 CA11 RELL1 H4C16 CYP2S1 HK2 POLA2 ALDH1A1 SEL1L3 SLC35E1 SNX5 CYB561 CCDC88B DNAJC9 OGG1 S100A6 SLC2A1 TBC1D2 TTLL12 MTURN LAG3 BEX1 RAI1 SLC29A1 RPL13 DOCK3 FZD8 CISH NAA38 STK38 PFKFB3 NDRG1 RETREG1 PGK1 PSTPIP2 GALNT6 SLA RTN3 TFR2 CORO6 PXDC1 NPDC1 DHRS9 RTL8B RAI14 ITGAM CCDC112 PCDH9 MYO1C ID1 ZC3H12A CATIP AMZ2 IFFO2 H3C8 CTDP1 CAMK1 TPPP NBEAL2 PDE3A PBXIP1 INAFM2 SPTBN2 DSE SLC39A14 IL33R ZNF608 TSPAN14 HLA-DQA1 GIMAP1 PREX2 ANXA2 EPCAM EMP2 CTNNBL1 MED12L PER2 HLF CDCA5 RYR3 CDT1 SOX8 ZNF469 CLU STX11 HLX CLEC14A SCAF1 FGFRL1 SH2B3 TCN2 REXO1 ENPP2 GNA12 MTSS2 ZNF555 SHANK3 NCAPD3 PKIG SCHIP1 SLC16A5 SAMSN1 ANXA2R MAFK HBD LTBP3 TUBB6 DNAJB5 PIK3AP1 ZFP36L2 AGPAT4 MRPS18C GINS4 WDHD1 COL4A2 RGS18 MAPK7 HABP4 PYCR1 RBPMS NMT2 KPNA2 GAB2 CD38 MECOM CYRIA LUC7L3 CPE EHBP1L1 LRP10 CTIF CALN1 PROCR ZSCAN18 RASA3 CEP78 PALM2AKAP2 ANKRD36B CD83 RRBP1 SERPINB1 CP IQSEC1 GPRIN3 CDH2 LIN7A BCORL1 GATA1 DHFR RNASET2 IER3 ARHGEF1 NR1H2 COL15A1 TRH HOXA3 PIM3 AMOTL2 OGFR CKS1B SNED1 CRHBP ENDOG TP53INP1 PCCB CD84 KLF13 ZWINT CALCOCO1 EBNA1BP2 SMAD6 SYNE3 AVP PUS7 BAZ2A MT-ND5 NOG AQP1 SMN2 AP1S3 NHERF2 CDH4 EXO1 H1-10 ARID3A ARSI EFNB1 CAMK2D GRAMD1A RIMS1 CEP170B OAS3 NRTN R3HDM4 IFI27 LDB2 RFC5 CYP26C1 PPP1R16B TOGARAM2 SFXN3 PITPNM1 HPGDS TCF19 YPEL3 SEMA6A CXADR GPR132 ZBTB46 TRIM8 GRAMD2B PNPLA2 SOX12 MCM10 FADS2 IDS H4C9 VAT1 HELLS CYP26B1 PTPRM CDYL2 S1PR4 CPED1 CDC42BPB RGS16 SLC40A1 UNC5B UBE2QL1 CHAF1A IFITM3 RUNX3 SLC8B1 DMD PCDH8 SEC61G SH3BP2 PDGFA KCNMB4 ATAD5 COL6A2 ITGA3 PLAUR CAV1 OXT RPS26 RASSF6 STX3 DEPTOR PKMYT1 LMTK2 DIPK1B ICOSLG CDC45 CLIP3 HLA-DRB5 FCGR2B ANKRD42 RAB31 WIPF3 MAGED4B XPOT RFX2 RASSF2 MICAL2 TMOD1 PIK3IP1 CLCF1 DOK6 EPHB6 SH3BP5 ZFHX3 SPATA2L IRS2 PDE10A ESYT1 HLA-DPA1 MN1 POLA1 NPIPB13 NFKB1 ARHGEF35 ITM2C EMCN CD36 SUGT1 TFDP1 FGFR1 BACH2 NME1 ANK1 C1orf115 STRADB RNASEH2A COG2 H2BC26 TNIK SPAG17 TUBB2A LTBP2 PIK3CG FAT4 CILP MAP1A VMP1 TMEM120A FGL2 MCF2L HDAC10 AGPS TGM2 INF2 SHE PDLIM3 TNRC18 HPGD JCHAIN ERICH1 HLA-DQA2 TRABD TP53 CPEB4 CR1 ZNF428 H3C2 CDKN2D MBOAT7 GAR1 DLC1 IGF2R CLSPN PRX STING1 CRIP1 SPN GYPC LIG1 LSR MMP17 LTBP1 HLA-DMA MAZ IPPK CAVIN1 RNF130 IRF1 PIEZO2 MGAT1 MEN1 SH3TC1 RNF126 OLFML2A FKBP9 TPPP3 ITGA9 CNRIP1 SGSH TSC22D3 PALM NPIPB5 PALMD CAST TCAF2 PLEC CNIH2 PNP SFRP5 EPPK1 ZNF331 NCAPH CCDC69 UBE2C APLNR UHRF1 GMEB2 EPAS1 DOCK9 CDH5 BIRC5 RHOC NLK SELENOP TIGD5 TCP11L2 HOPX UXS1 TIE1 CTDNEP1 SLC2A3 EBF4 SCN1B CRAT NR2C2AP PRKCB WDR76 PWWP2B POLD1 TGFB1I1 EGLN3 ARHGAP45 EVA1B MCM5 SWAP70 CRYM LIF NCKAP1 STARD9 ANXA1 ADA2 TRIM58 CDH7 MCM4 NACAD SMARCD3 GPC5 CNMD SLC30A3 TRAP1 CAPN11 STARD4 SHF CENPM RAMP1 TIMELESS MAP3K10 PTMS HLA-DOA NUMA1 DUSP4 OBSCN PCNA MMP28 LRCH4 BGN PSD3 FXYD6 PAQR4 FAM43A UGGT1 KNTC1 BTK TNFRSF10D FAM171A1 RIMBP3 S100A4 ZFPM2 RTL8C TAGLN2 AHNAK GIMAP6 DDIAS ICMT ITGB3 THSD1 PTPN6 PCTP SNRK IDI1 ADRA2A MMRN2 ECE1 NACC2 TPM1 MARK4 RGL4 MSRB3 MYCN RDH10 NOLC1 EPDR1 ANP32B STT3A CSTB AFF2 FLI1 UBR7 SOX17 PGAP4 HAUS7 EREG RRM2 DTL SMC2 SACK1G VWF NASP KBTBD8 UBAC1 IFI30 FLT1 TK1 THY1 PLVAP F11R CXCL2 ICAM1 RHBDD2 REC8 FBLN5 SPP1 PSME2 ZNF850 CYTH1 MCM7 MALT1 GPRASP2 ELMO2 LEF1 TAMALIN CARNS1 COL14A1 SPRY1 MIDN PRSS2 SMIM10 TLE5 HR POLR1A NDUFS5 SOCS1 MEI1 UPK3BL1 HLA-DRA NRBP2 H2AC20 KLF16 ATF7 APP SEMA6C CTPS1 KLF7 IL11 RPA1 TOR4A KAZALD1 APOL3 TMT1A ZFPM1 H3C15 SPNS3 BCL6B ZNF627 BEX5 S100A10 MGP CFI CDC42SE1 MAP9 ARL10 TREX2 THEMIS2 TNFAIP3 PODXL TOX H3C14 PACC1 PLEK SPC24 LMNA BICRA HYAL3 WNT8A SLC12A6 TPX2 SMC1A LMTK3 IGLL1 FCGR2A IQSEC3 ISY1-RAB43 ATP6V0A2 ATG2A S100A11 RASGRP2 CAMSAP2 CENPU ENTREP3 GSE1 DUSP3 SLC43A2 NHSL3 FOXC2 TESPA1 FBLN2 EVI2B MFAP4 PLXDC2 WDR37 CSF2RB TBC1D30 ABCC5 IQGAP1 SLC11A1 SETBP1 ISG20 C1orf54 CCT5 TEAD3 ID2 PTPRCAP LRP1 ARHGEF17 EMP3 RGP1 ITGA2B PBX1 SEMA4D NCK2 MEGF6 MYBL2 GP1BB CENPV SEMA7A LGALS3BP ZNF483 GSTP1 THBS3 NGFR HLA-DRB1 NLRP1 SAE1 RFTN1 MCM2 DPYSL3 CCNJL NCMAP IL32 EXOSC10 SHROOM2 SELP TSPAN2 FBXL16 CD48 AHDC1 MXRA7 RRAGC CDC7 PIP5K1C ASF1B PIP4K2A GPRC5C SAT1 KCNJ2 BOP1 PTGS1 PARP8 TTC5 NAMPT MACC1 ZER1 MCC FBN2 TSPAN33 HLTF IL21R PRR7 PCLAF MYCBP SPARCL1 LGMN LARS1 FLT4 IFT70A DIO3 PNMT DNMT1 SLFN5 HDAC11 DKC1 IL3RA PDXP PDE1C JAML LDLRAD3 E2F1 ZEB2 LRRC32 FN1 NUP155 ADGRE5 VWA2 IGF2 DEDD2 NTRK1 MVP CENPH MUC1 PLPPR2 GINS1 PKM PLB1 ARRDC2 CEP112 EZR UCP2 C2orf66 LHFPL2 TSEN54 C8orf82 ARL15 HLA-DPB1 RASA4 PHLDB1 ANXA3 DUSP10 DOC2B STON2 FOXM1 TMBIM1 SPTA1 CC2D2A ANKRD11 CCDC93 P2RY12 HLA-DMB STAB1 GLUL H3C7 ACE RABAC1 CD74 CD9 ZBTB7A NAALAD2 CASP6 GAS7 MUC6 CHST12 MPP1 MYC KIAA0040 TM4SF1 H2AC25 TFPI2 GNL3 PLK2 SIPA1L2 SEZ6L2 BMP6 RANBP1 CRIP2 MAPKBP1 VIM ST6GAL2 GBP2 MYADM MCM3 ABAT GASK1B LRRFIP1 THBS1 SLC5A10 SDK1 RBIS TUBA1B PRKDC COL4A1 CGNL1

Column: 41467_2022_29675_MOESM5_ESM.xlsx-ListA_P1vsP3_P1vsP4_0_8-ens
Caption: cell RNA-sequencing (scRNA-seq) in the two CD49f+ populations (469 cells; denoted as P1 and P**2**)  Supplementary Data 2
Genes (365): DIO3 ABCC4 LHFPL2 EXO1 DNAJC6 PDGFA KIAA1671 NCKAP1 ST6GALNAC3 SMARCD3 KITLG CIMAP1B STX11 OSM CPED1 MEX3B NAALAD2 LDB2 TESPA1 CEBPD STARD4 RET OSBPL6 OXCT2 KCNQ1 STC1 SLC40A1 HLA-DQA2 PNP DRC11 CISH SOX8 ZNF165 SWAP70 SH3RF3 GMPR ABI3BP UBE2QL1 MCC PKIG DTX1 RGL4 DNAJB5 CENPU CAMSAP2 IGLL1 CTNNBL1 IGFBP7 EMCN ZNF423 RASSF6 C1orf115 PDE3A RASD1 THSD1 ADRA2A DPP4 SH3BP5 PTGIR GPRASP2 FKBP9 MINPP1 UCP2 CD40LG PIM2 IFI30 MED12L KEL NES MYO1C RAB31 CD9 SRXN1 CCDC42 LRRC4 IL21R ZFPM2 WASF1 ALOX12 CFAP210 MPZL2 PAG1 EVA1C NCMAP EBF4 GNG4 DBNDD1 MCF2L COL1A1 ABCC5 FOXL1 IER3 LEF1 CNRIP1 TMOD1 BANK1 ALDH1B1 CRIP1 ALDH1A1 MECOM S100A10 STRADB CDC42BPB PAQR4 SGSH LDLRAD3 ANXA3 DRD4 ARFGEF3 KIF1C GATA1 PLK2 GCH1 MYC SLC43A2 NPIPB12 HLA-DRB5 CFI HLX EMP2 CD4 DUSP4 LOXL1 LIF NAA38 PITPNM1 MICAL2 SAMD11 DLGAP2 DPYSL3 FOXC2 HLTF PREX2 EGF PCTP CDC42EP5 GRPEL1 FBLN5 BMP6 HBEGF HPGDS NFATC4 TPPP EPPK1 ZEB2 HYAL3 SPTA1 ARSI NOG VIPR1 HNMT PIK3CG PXDC1 DLC1 CCN3 SRGAP1 IRAK2 NMT2 ERC2 RTL8B STX3 MAN1C1 FCER1A APOL3 WNT8A CAMK2D CGNL1 MYCN CP PTPRM UNC5B SETBP1 NHERF2 NACAD ENPP2 SPP1 SPAG17 TNFAIP3 F11R SAT1 ZNF555 CAMK2A MMP15 SACK1G THY1 HDC STX1A CLCF1 CHST2 GASK1B CDK6 BMP2K TMEM273 XK SLCO5A1 FGFR3 ZNF483 CD38 TMEM92 EREG CLEC14A ST8SIA1 IL11 FXYD6 AFAP1L2 PLB1 SLA ARID5B LRRC32 DHRS9 MFAP4 SLFN5 CLIC2 GPR141 ZNF467 PDLIM3 GATA2 TUBB2A HCK RAB20 PACC1 DOCK9 NDRG4 PDE10A DIRAS1 CR1 GDF10 SFRP5 GPAT3 PTPN14 TEAD3 VWF TK1 PDGFRB HK2 AQP1 LRP1 CAVIN2 NRG4 TOM1L1 GP1BB PTGS1 AMZ1 KCNH2 PDE1C HLF SEPTIN5 MYL4 BCL6B KCNMB4 BAMBI GPRIN3 NFIB PCDH8 AVP NCF2 TBC1D30 NPIPB13 DUSP10 CPPED1 LGMN IPPK ARHGAP8 TFR2 ANXA2 ICAM1 FAM171A1 EGLN3 DEPTOR SEMA7A HLA-DRB1 ARL10 KAZALD1 SLC2A1 ARL15 HLA-DMB KRT18 OLFML2A SHISAL1 CDS1 KCNK5 PLAUR VSTM1 ACE DHRS3 ANXA1 WIPI1 ITGA9 ABI3 SEZ6L2 TPM1 C2orf66 RYR3 ME1 CRYM CDH4 KBTBD8 STAB1 THBS1 SLC2A3 ARRDC2 ZSWIM9 MALT1 FGFR1 CUEDC1 SELENOM PRSS2 ZCCHC12 IL33R IGF2R FLT4 AMOTL2 FBN2 ID1 SNED1 PCNA SIPA1L2 HLA-DOA PLVAP IDI1 BAIAP3 EPHX2 MAP2K1 GPRC5C GPC5 KLHL13 HR CDH2 SELPLG PDLIM1 SCGB3A1 DAAM1 PDE2A DLK1 PRKAB1 RDH10 DDN AHNAK CPA3 SPTBN2 LDLR GLI2 KCNJ2 NPIPB5 TSEN54 PIEZO2 CDH5 PROCR CA2 SLC18A2 KLF1 FREM1 UNC13C ITGAM SELENOP CDH26 NAMPT AKAP19 ANK1 MPP1 ITGA2B RAB11FIP5 C19orf33 RNF130 LPAR5

Column: 41467_2022_29675_MOESM5_ESM.xlsx-ListA_P1vsP3_P1vsP4_0_8-symbols
Caption: cell RNA-sequencing (scRNA-seq) in the two CD49f+ populations (469 cells; denoted as P1 and P**2**)  Supplementary Data 2
Genes (370): MEX3B PIEZO2 GPRIN3 CNRIP1 ARHGAP8 SLCO5A1 GDF10 THBS1 ITGA2B SLC18A2 LIF NOG TEAD3 HK2 STX3 AKAP19 SH3BP5 SMARCD3 PDGFRB EGF MAP2K1 ST6GALNAC3 PCDH8 AQP1 ARID5B PAQR4 BAMBI LPAR5 MECOM PTGIR DRD4 LDB2 ARFGEF3 NAALAD2 MT-ND4 ZCCHC12 KLF1 PLVAP IDI1 CAMK2D LRP1 IPPK UNC13C GMPR ABI3 ABI3BP FKBP9 CFAP210 RGL4 XK KCNK5 PREX2 CHST2 DAAM1 ZNF483 HCK PRKAB1 ICAM1 LDLRAD3 RASSF6 PDE10A ABCC4 GATA1 RYR3 CDK6 MPP1 RDH10 BMP2K AMOTL2 EREG GP1BB GRPEL1 C1orf115 TBC1D30 EPHX2 IGLL1 RET C2orf66 CR1 TK1 AHNAK SAMD11 NHERF2 MYL4 RAB31 PKIG PDE2A SAT1 CP CLEC14A PTPN14 DPP4 CUEDC1 EGLN3 ACE PROCR ERC2 SFRP5 ARL15 PNP MED12L ANK1 KLHL13 GPAT3 CD38 UBE2QL1 SELENOP DLC1 CRYM TMEM92 THSD1 SPTA1 FAM171A1 RAB11FIP5 LRRC32 CDH26 MYC ADRA2A FBLN5 SRXN1 TSEN54 SWAP70 CEBPD LOXL1 VSTM1 NACAD ANXA1 SRGAP1 KCNMB4 NMT2 KITLG LRRC4 ZEB2 CDS1 KCNH2 APOL3 WNT8A HLF KIAA1671 HPGDS NES PCTP MT-ND5 LMF1 KRT18 HBEGF SEZ6L2 SHISAL1 CDC42EP5 GASK1B RTL8B CPPED1 FGFR1 DRC11 CTNNBL1 RASD1 KIF1C UNC5B HLA-DRB5 COL1A1 ENPP2 NAMPT CDH2 KCNJ2 OSM KCNA3 PCNA RNF130 ZNF555 TMEM273 PLK2 MALT1 HDC SLC2A1 F11R CAMK2A DHRS3 AFAP1L2 FGFR3 PIM2 STX1A ZNF467 DEPTOR KEL TUBB2A ZNF165 NCF2 ABCC5 SGSH DBNDD1 SLC43A2 ANXA3 DDN ZNF423 ITGAM SELPLG STAB1 CD9 MCC GPRC5C ID1 PRSS2 IGF2R HYAL3 PDE1C TMOD1 GATA2 FLT4 GPC5 EVA1C FOXC2 CCDC42 SHF TNFAIP3 TOM1L1 CGNL1 ME1 PLB1 EMCN LHFPL2 CIMAP1B CENPU CDH4 NDRG4 PLAUR CFI NRG4 TPM1 PTPRM EPPK1 MCF2L ITGA9 MICAL2 C19orf33 EXO1 BMP6 TPPP OSBPL6 LEF1 CAMSAP2 PACC1 MAN1C1 UCP2 AVP OXCT2 FXYD6 CD4 GPRASP2 IFI30 DIO3 WIPI1 CLIC2 PTGS1 HNMT THY1 PDLIM3 CPED1 HR STX11 KAZALD1 ALOX12 VIPR1 GPR141 EMP2 HLTF RAB20 NFATC4 IQCJ-SCHIP1 CD40LG IRAK2 NAA38 IER3 DPYSL3 SNED1 ST8SIA1 GCH1 FBN2 ARRDC2 BANK1 TFR2 PIK3CG SLC40A1 CPA3 PALM2AKAP2 VWF SLFN5 OLFML2A DIRAS1 ARSI ALDH1B1 CDC42BPB SH3RF3 MPZL2 SPP1 PDGFA MMP15 CA2 SPTBN2 PITPNM1 DTX1 CAVIN2 FREM1 ALDH1A1 KCNQ1 PXDC1 DHRS9 EBF4 SOX8 LGMN SETBP1 NCMAP HLA-DQA1 HLA-DRB1 HLA-DOA NFIB TESPA1 NPIPB5 SPAG17 DNAJC6 BAIAP3 CRIP1 PDE3A SLC2A3 ZSWIM9 IL21R DNAJB5 SLA HLX MFAP4 DOCK9 AMZ1 PDLIM1 CISH IL33R CDH5 NPIPB4 SEPTIN5 DUSP4 PAG1 FCER1A ANXA2 CLCF1 KBTBD8 IGFBP7 DUSP10 STRADB FOXL1 HLA-DMB MINPP1 GLI2 STC1 ARL10 SACK1G GNG4 SIPA1L2 SEMA7A ZFPM2 DLK1 BCL6B S100A10 SCGB3A1 IL11 WASF1 NCKAP1 SELENOM STARD4 DLGAP2 LDLR MYO1C MYCN

Column: 41467_2022_29675_MOESM5_ESM.xlsx-ListB_P2vsP3_P2vsP4_0_8-ens
Caption: cell RNA-sequencing (scRNA-seq) in the two CD49f+ populations (469 cells; denoted as P1 and P**2**)  Supplementary Data 2
Genes (76): COL4A1 PDLIM3 ID1 NFIB CDC6 ITGB3 THBS1 PGAP4 LMNA MCM4 PDE1C KCNH2 KCNK5 RIMS1 PKMYT1 BAIAP3 TFPI2 IGF2 EPPK1 EPAS1 GASK1B H3C15 CGNL1 AHNAK STAB1 ITGA2B UBE2QL1 FGL2 E2F1 NACAD RGS18 PROCR CLEC14A PIEZO2 SH3BP5 COL4A2 LRRC32 MCM10 AVP RASSF6 FN1 SPAG17 NPIPB13 VWF HR CDH5 CRIP1 APLNR LTBP1 MYBL2 TIMELESS AQP1 GATA1 CDC45 CENPU DNAJC6 CD36 H3C14 MINPP1 LEF1 EXO1 ENPP2 S100A10 GINS2 CRYM COL15A1 CCN3 HPGDS SELP TYMS DOK6 ANXA1 C2orf66 FCER1A CRIP2 PCNA
